Source: Rummagene, which extracts columns of genes from supplementary tables. Genes are given as human symbols even where the study used another organism, and not in the table's order.

Genes (20): AKAP13, ARHGEF10L, CACNA1S, CACNA2D1, CAMK2B, CAMK2G, CLASP1, CLK4, COPZ2, DNM1L, IMPDH2, INSR, MACF1, MAPT, MBNL1, MEF2C, MXRA7, MYBPC1, OPA1, RYR1
Column: mmc1.pdf-0-Gene; mmc2.pdf-11-Gene

Genes (20): ANK2, ATP2A1, BEST3, BIN1, CAPZB, CCPG1, CLCN1, DMD, GFPT1, GOLGA4, KIF13A, NFIX, PHKA1, PHTF2, PPP3CC, SLAIN2, SORBS1, SOS1, SPAG9, VPS39
Column: mmc1.pdf-1-NUMA1; mmc2.pdf-12-NUMA1

Paper: PMC13330057
